Paper: PMC10684515
Source: Rummagene, which extracts columns of genes from supplementary tables. Genes are given as human symbols even where the study used another organism, and not in the table's order.

Column: 41467_2023_43264_MOESM7_ESM.xlsx-HOXA9_ChIP-seq_peaks_in_SEM-Gene_2kb
Caption: Twenty million HOXA9-HA cells were treated with 1ug/mL doxycycline for **4**  Supplementary Data 4
Genes (22): HOXA9, QPRT, GARNL3, LRRC27, TAPT1, CPLANE1, NDUFS8, EFNA5, ZCCHC7, STK39, UACA, MRTFA, MBP, MAN1C1, TBC1D8, ZDHHC2, SMG7, SLC2A5, RNASE6, CHD1, PHF19, FAM114A1

Column: 41467_2023_43264_MOESM7_ESM.xlsx-HOXA9_ChIP-seq_peaks_in_SEM-Gene_2-50kb
Caption: Twenty million HOXA9-HA cells were treated with 1ug/mL doxycycline for **4**  Supplementary Data 4
Genes (73): KIT, GPHN, ZNF608, NDST3, DENND1A, SLC7A14, ALDH1A3, ADAMTS18, MTSS1, CDC42EP3, GDF6, NFIA, SNX29, WDR37, RAD23B, MOB3B, NTRK2, EZH2, TEX51, TNFAIP8, SNTB1, SLC14A2, HEG1, NCALD, CCDC170, F13A1, XKR5, MBNL3, SAMHD1, OPRK1, PYROXD2, PARD3, MAPKAP1, PRRX1, PDE4D, ZMYM2, CPA6, RAB2A, MAGI2, PLEKHG3, LCP2, ARMC2, TAS2R41, TBC1D1, COMMD1, PLCB1, UBASH3B, RGS13, BCAR3, PAN3, MYBPC1, ELP3, CDK6, GARIN6, AHI1, LRRK2, ATP6V1C1, MYT1L, IL21, ATXN10, SHQ1, ANGPT1, DNAJC5B, MYO10, ATP5MC3, LGR6, KCNK10, CTNNBL1, NPR3, SNX9, PRSS12, RUNX1, PPP2R5C

Column: 41467_2023_43264_MOESM7_ESM.xlsx-HOXA9_ChIP-seq_peaks_in_SEM-Closest_Gene
Caption: Twenty million HOXA9-HA cells were treated with 1ug/mL doxycycline for **4**  Supplementary Data 4
Genes (197): ZPLD1, TMEM94, SPOCD1, S1PR1, PAN3, TOP1, CHD1, MAP2K4, TMEM174, TCF21, EFCC1, SPOCK1, TRIB2, UQCC2, OPRK1, SLC14A2, KMT2E, MYBPC1, AVPR1A, SAMHD1, IL33, ADAMTS18, RAG2, QPRT, NDUFS8, UACA, GGA2, MTSS1, LONP2, DNM2, KCNK10, SMG7, BCAS1, MAGI2, SYS1, PLEKHG3, GATA3, TMC1, ZCCHC7, ATXN10, MYT1L, DENND1A, SHQ1, PPP2R5C, LRRK2, FCRL4, FAM114A1, GPR84, MRTFA, ANKRD50, TBC1D8, LAPTM4B, FOXJ2, TGFBI, NTRK2, HECW2, WDR37, LGR6, SMIM2, DCLK1, TAS2R41, LCP2, MYO10, ATP5MC3, RAD23B, MOB3B, BCAR3, RGS13, SPTBN1, KIF20B, KIF18A, DNAJC5B, SNX9, RNASE6, CDC123, AHI1, PLXNC1, F13A1, GALNTL6, TNFAIP8, ALKBH3, SLC2A5, OLFM4, ZNF608, PDLIM3, CPLANE1, DTWD1, LRRC3B, HMGA2, GPR26, PARD3, PDE4D, PRSS12, PACSIN2, KCNMB2, MYL11, PPFIA2, ATP8B4, MAP3K1, CD44, KCTD12, WWOX, VAV3, NUDT3, YWHAZ, GARIN6, GDF6, MAPKAP1, SLC7A14, COL4A2, ERCC6L2, DCAF11, ATP6V1H, NCALD, KIT, MSRB3, VAT1L, UBASH3B, PENK, ATP6V1C1, MBNL3, VEGFC, ALDH1A3, SLC44A1, PLA2G2D, IL21, ELP3, TAGAP, KLF9, MKLN1, STK39, MARF1, SNX29, ADO, PLCB1, TBC1D1, ZNF703, TAPT1, UBE2L5, AGTPBP1, EZH2, CDK6, PRRX1, XKR5, KCNQ5, FCER1G, LYPLA1, ARL4C, SLC41A2, TACC1, NPR3, MAN1C1, ANGPT1, EPS15L1, ZDHHC2, ZMYM2, GALR1, SNTB1, RHOBTB2, HOXA9, CEP128, TRIP4, TNKS, TEX51, CDC42EP3, RAB2A, PHLDA1, WDR11, LRRC27, COMMD1, PYROXD2, SATB1, MS4A1, RUNX1, CTNNBL1, EFNA5, PHF19, NFIA, PROK2, GPHN, PEX14, FN1, TMEM260, CCDC170, C12orf75, GARNL3, CPA6, NR2F2, NLRP3, MBP, ARMC2, HEG1, LRRC7, NDST3, ADAMTS16, EEF2K, UBXN2B

Column: 41467_2023_43264_MOESM8_ESM.xlsx-DAR_sgRUNX1_vs_sgNT-
Caption: SEM cells were treated with a transposition mix consisting of 22 μL nuclease-free water; 2**5**  Supplementary Data 5
Genes (2337): TOB1, VPS37C, EDNRA, CNIH2, SOD1, CCDC97, AFG3L2, CNTNAP5, FILIP1L, GMNN, NR2F6, TTPAL, FAT4, PEX2, RYK, GRK6, GABRR2, PCDH18, FYN, INSR, NDRG1, ATP13A3, WDR41, TOP1, USP10, ESRRA, PCBP1, PARD6B, KEAP1, SLC7A5, DICER1, PCGF1, DNAH7, CCNE1, HOXB5, CORO2B, METTL26, MAGED2, RHOG, FOXN3, RAI1, ADAMTS6, ARHGEF2, LIMD2, TENT4B, PYROXD1, GPRIN1, CNPY3, SAXO6, LGALS1, NAALADL2, NLRX1, INSIG1, PLCG2, RCAN3, MINK1, RPS6KA2, VPS45, TMEM41A, ZFP62, OASL, TTLL6, NABP1, SORBS3, TFAM, VPS26A, RPS6KC1, CLTC, SINHCAF, POC1A, TCAF1, PRKACB, SERGEF, ZBTB37, PIEZO1, MGLL, SGMS2, SLC25A23, CHMP7, ZCCHC24, CRBN, ASXL2, SLC35A1, PDS5A, PRAC2, AKT2, KIAA0408, BAZ2A, DIAPH2, OPHN1, FUS, H3-3B, GPATCH2L, NFAT5, MYO1B, ANK2, DDB2, GHDC, MARK3, AGBL5, ABCD3, IL4I1, RHOBTB3, SLC9A5, HSPG2, EGLN1, ARHGDIB, BCL3, SEMA7A, CLEC11A, GPR160, COL8A1, WDR17, BCL2L13, SYTL1, TNFAIP2, HUNK, PCBD2, HDAC10, PTPRG, TESK2, SMARCAL1, SLC11A2, RBL1, APLP2, RAB10, IFI44, TBCC, SDHC, MYH10, BTBD19, MYO15B, PRCD, CDHR2, DYRK2, SUCNR1, MTARC2, MAPK11, ANXA1, VSIR, FBXO41, SMARCA2, SCFD2, ATL3, TNNT2, KDM4C, BMP4, PSAP, ZNF862, MTHFD1L, TSPAN14, DOP1B, SGCB, ATP2A3, PKM, BSDC1, CLN8, DDX17, FASN, RHEBL1, USP1, TCN1, IFNAR2, CALCR, BHLHE40, SMARCC1, SMARCD2, CCDC83, MED30, FBXW11, ARID5A, NOG, KCNH7, COA1, PTP4A2, INAFM2, GNAI3, ATP5MC1, MYEF2, RPL3, PLXDC1, MFN2, DUSP19, KIF2A, VPS13A, ZNF155, NT5C, GPR19, CLPB, FZR1, PES1, SLAIN1, TPD52L1, TMEM245, FRMD3, PIM1, ATG10, VGF, CLIC4, LEMD2, PSMB3, MYC, ZCWPW1, CRLF3, ESS2, ANKRD50, EVPL, MDGA2, CENPH, DHRS13, ILKAP, RHBDF2, SULF1, ZNF138, HDAC7, ETV2, MED9, PI16, JADE1, GRHL3, NUB1, VEZF1, NF2, GLUL, MSL2, B3GLCT, GAS7, OAZ1, LSM14B, INPP4B, GNB2, SREBF2, STOML1, ZNF143, PTPA, SLC7A6, GDPD5, CDPF1, ZBBX, CD36, ANKRD33B, PIK3R1, ZNF335, REX1BD, LNX1, ENAH, PRSS12, SLC2A13, PILRA, SHISA5, SPTB, RAB11A, TANGO2, TANGO6, CHD4, LCN8, CCDC102A, GUCY1B1, SF3A3, P4HB, REEP3, TBCD, FLT3, COG1, CAPS2, MRPS27, ZFP69B, CHD7, CACYBP, MYBBP1A, TERF2, ZFAND1, ANKRD13D, C11orf24, HBP1, NRL, ZBTB7A, NUDT7, AXIN2, HMCES, SH3BP5L, RGS22, DEPDC5, CSK, IQSEC1, MKNK2, H4C5, SMAD7, RBPJ, SYNGR1, RAB33A, EFNA5, UPF3A, USP36, PROSER1, KDM6B, PHLDB2, IMP3, SRF, UBE2I, TCFL5, CXXC1, TMED7, CEBPB, JAM2, TACC1, PCBP2, ATP2A2, ZHX1, PLEKHF2, ELK1, APH1B, DHRS9, EDIL3, SFT2D3, SERTM2, RGSL1, DIABLO, EHD1, ZMYND19, KIF1B, ANKRD40, NFATC4, IDH3A, UHRF1, PPP5C, LAMA2, TMEM223, SDE2, GRHL1, LANCL2, TNFSF14, MAD2L2, AHI1, TXLNA, LTBP3, SCN9A, ATF4, DGLUCY, AP5B1, CLPX, JADE2, ATF2, NREP, IRF8, IFI16, ADRM1, ADCY9, SLC30A4-AS1, CMTR1, STK26, KMT5C, INSC, SUMF2, MAPKAPK3, PRKAG2, TUT1, KIAA1217, FAM43A, ZNRF3, MOB1A, SLC66A2, H1-3, SELENOP, RTCB, ZNF273, SCO2, LSMEM1, CBX8, GANAB, GMNC, CIC, ARHGAP10, MYEOV, MAP6D1, ARPP21, SERTAD1, RPS6KB2, MTG2, NFKBIA, GTF3A, BRD1, PABPC4L, ACTN4, GTPBP1, ANO4, KHDRBS1, ELF2, DAPP1, OGG1, NDUFV3, SOST, TOB2, YWHAG, CCNH, CCDC43, INPP1, LTBP1, SERPINB2, SALL4, EIF3D, MCL1, SPRYD3, SLC35B4, NXF1, CREBRF, MIF, FCHO1, NCKAP5L, PSMD3, TCF4, ZFP36L1, TLCD5, PTBP1, FAM234A, REV3L, NUDT3, ALKBH7, NAPA, CBFA2T2, POLR2E, CCM2, MSANTD4, CTDSP1, ARHGEF4, GRAMD2B, MAP2, DHX36, CUEDC1, ZNF296, CCL28, ARRB2, TXLNB, CSTPP1, UBE2V1, TRERF1, MUC6, MLST8, PIGV, SEPTIN9, ZDHHC17, ACVR1, E4F1, ICAM2, RPS12, TRIM25, PI4K2A, HMGN4, MYOF, ZCCHC2, ZNF616, PRR14, TFEB, NAT1, MLLT10, MTHFD1, MYO1D, HSPA8, MYH9, SLC4A4, OTUD3, CMTM3, ELAVL4, NADK, JUND, NELL1, AHCYL2, UNC13B, ARSB, IFITM1, NRXN2, CKS2, PAX9, SLC43A2, GPX1, RNF139, EEF2K, LSS, RALGAPB, NSD2, MSL1, PICK1, ATG4D, SLC1A4, ZIC4, H3C12, WDFY3, TBL1XR1, NUBPL, PRKD2, PIK3C2B, MUC19, SPINK9, EXTL3, ZUP1, PPP2R5A, ZNF500, HMGN5, PCOLCE, NRSN1, HLTF, PRMT1, HNRNPAB, MBTPS1, USP12, ANTXR2, ZHX3, TPM3, BCAR3, CCDC88A, CCDC82, GPBP1, CALR, UBTF, CCDC61, CHST11, CXCR4, C2orf42, MDM2, TRMU, AGFG2, TENM4, MAP3K1, PER1, WBP2, WAC, H2AX, JARID2, CTNNAL1, PIAS1, ABCC8, MEX3B, UBE3A, DCAF7, NUP214, SPTBN4, ADARB2, UBE2Q2, MYMK, COX10, RANBP9, AFF1, IGSF1, RMDN3, RAB27B, CNTN1, DNAJC27, CCSAP, FZD3, NMT2, MAP4, OR2T33, PSMD6, CD55, HDAC11, ITPK1, PTPRD, SREBF1, PLTP, SLC44A2, TGFBR1, MGRN1, CLMB, TLL1, RALGDS, SOD2, AIP, CBLB, TRIM5, SAR1B, ZNF407, ST3GAL3, ARHGEF3, ANP32B, PDE1A, UVSSA, PSMD4, RGS20, MGST2, IFNE, MRGBP, WBP1L, CACTIN, IMPA1, MC4R, STT3B, GNPDA1, ASH1L, JMJD1C, ZNF804A, ANKRD36B, UBE2G1, PIP4P2, IARS1, CCR7, CD83, ALDH1A1, ARHGEF11, PITPNC1, VPS4A, VPS53, SLC25A19, RMC1, PHTF2, ZBTB35, RFFL, NTN1, LRRFIP1, TLDC2, CCDC6, SLC1A5, EGR1, TAF1B, NT5DC1, CREBBP, ANKRD11, RNF4, VTA1, NABP2, WASF2, BTNL9, ST3GAL1, SLTM, MARCHF2, ZNF324, LRRC3C, APRT, TMEM41B, RCC2, KAT2B, SPAG9, RPL18A, CAAP1, NFX1, ZNF592, IFT74, TMA16, CDKL1, MYH15, TMEM87B, SPMIP4, PHYHD1, PLCH1, ALAD, CNOT1, SSR1, FAAP20, PPP6R3, ZNF367, METRNL, WDR74, CRYBG3, CD82, TMEM65, GFI1, NAA35, UTRN, MAP9, FBXO4, EFHB, USP2, IL19, DLG1, PRELID3B, FNDC3A, SH3KBP1, TRA2B, MAD1L1, TNKS2, NAE1, GAPT, ITPR2, CHSY1, ARHGAP15, TMED10, NUDT8, ILF2, STON2, ITGAV, THRAP3, SORBS1, ZNF681, TBC1D30, TOMM20, DGUOK, KTN1, ACTR5, FOXP2, NR1H2, PDLIM5, MKNK1, HP1BP3, E2F2, SPON2, PGRMC1, NLK, ZFX, POLR3E, MARCKSL1, FLYWCH2, SOCS5, ST8SIA4, DDX27, MAP3K7, SH3GLB2, TRPC3, ZFP90, STMN2, IREB2, ACVR2B, UPF1, MBNL2, CORO6, AKR1E2, NIBAN3, MEIS1, ZC3H7A, MPRIP, NID1, DIPK1A, CAPN7, BLTP1, TMEM131, MOB3A, ZNF699, TMEM184B, SIVA1, ZMYND8, GLRA3, SRPK2, EEF1G, ANP32A, GPR150, GTF2A1, RNF44, AP5S1, ZNF444, PHACTR4, TG, SC5D, FOSL2, EPHA1, SSBP2, DRAM1, ATIC, PPIB, NLGN1, RSPH4A, CD8A, SYPL1, DCUN1D4, PC, RSPO2, NOP53, HERC3, SCAMP2, FSTL5, TMPO, EEIG1, AK7, ZNF689, PRDM2, PPIL4, TMEM219, ACSS2, POLRMT, CD274, VSIG10, ZSWIM5, BLMH, DNAJC6, GAB2, SLC43A1, DZIP1, PLCD1, PUM1, DNAH2, HMGA1, DRC1, SLC25A37, NOAZFP, KIRREL3, TNIK, KNL1, UPRT, ATL2, TLK1, SPATS2, PLCB1, IL7, CBL, ARID3B, PDPK1, NSD1, EOLA1, PSME1, NMNAT2, ARL15, UQCRC1, MAPK8, PKD1, SMG9, ICOSLG, KCTD12, RDX, MNT, FGF5, OCEL1, OXR1, ARAP2, FSCN1, LEKR1, CDC42SE2, MLC1, EFHC1, ANKRD44, PIGU, CCDC77, TEAD1, RBX1, ZNF768, MOB3B, HMGN2, ZNF879, CTSC, H1-2, GLG1, NRXN1, ZSCAN30, GOLGA3, SNX18, NCOA5, SERPINE1, PCDH15, EFNA3, CHCHD1, ABTB3, ACVR1B, PRMT2, CUL3, GPX4, PRDX1, PAK5, MRPL38, UBE2A, NUDT18, RETNLB, SKIL, TTC21B, TEX264, PALM2AKAP2, ARFGAP3, TPST1, TP53I3, CFAP46, DCAF4, RCOR1, CARM1, IL15, ZNF865, ANKLE2, SLC33A2, PIMREG, HOMER1, SCLY, ETS2, FBXO15, PPFIA1, PRKCH, DENND10, ARRDC2, GLRX, PEX5L, ACVR2A, AURKC, MLEC, SLC8A1, GNAS, TCF3, MCM6, HSD17B4, H4C11, TRIM3, CA5B, FGD2, ATP6V0E2, DUSP26, ADAMTS12, NAA25, TOP2A, COTL1, IFNGR1, MCU, AP2A1, TBX6, DNAI3, IRX3, KCNMB3, BCL2L11, GOLGA7, RABEP2, YJU2B, ZNF808, SCAF8, FADD, RIMS3, NCKAP1, BCL2A1, TACR2, ZBTB5, ECHDC1, CTNNBIP1, CNOT2, TBX18, PRXL2A, YPEL1, SLC17A7, GALNT2, EPB41L1, TIPARP, ARHGAP21, SNX12, TMEM160, DPF2, PRKAG1, PLEKHA2, CCND3, OAS1, MTIF3, CDC42EP3, RBM5, ARB2A, RPL22L1, RBBP6, NRDC, ZNF775, SIRT7, ABCC10, NUCKS1, CA3, DOLPP1, CHRAC1, MAP3K20, GSTA4, PCDH17, UCP2, TMCO6, ZBTB14, SMARCB1, RAP1B, CEBPG, PAM, SPNS3, SGF29, RGS8, SHANK1, AMD1, ATF7IP, DNAJC22, SRSF5, CREB1, ZNF575, RPGRIP1, HYAL4, MCC, KMT2E, QPRT, PTPN2, SYVN1, DHPS, PLCL2, NFIC, SACS, PRICKLE1, POP5, GTF2F2, E2F1, MTMR10, CREB3L1, SUMO2, STIM1, C14orf93, EID2, SMTN, ST18, NEURL1, ZC3H18, UBE2Q1, OTUD1, GET3, JUNB, EIF4B, KANK1, RNF114, PSMA5, TSPAN19, NAA30, PAGR1, GRM8, FTSJ3, ERICH1, ARGLU1, NEMP1, ITPRID2, TRIM33, NPHP3, ZFP28, PPARA, CENPU, RNF187, CD244, DNAJC9, ALAS1, AKR1A1, HIPK3, MAP3K19, SUPT3H, PARVG, ARHGEF39, CCAR1, SIGIRR, CCDC39, IQGAP1, LRFN4, DCTN4, MAN1C1, UQCC4, SLC35E2B, SECISBP2, ANKRD31, RALGAPA2, THSD7A, SRRM2, TIPE1, LITAF, ZNF263, MCRIP2, SNAPC3, HINT3, ATF1, EGLN2, PDE8A, PTGER4, WWC1, GDPD1, LARP1, NEO1, RBM4, RARA, BCL2, PLRG1, XPO1, PGPEP1, EIF4A1, DENND2B, TNFRSF13C, IWS1, BRI3BP, BPI, PDE7B, ADAMTSL2, UBC, S100A4, PACSIN2, LCOR, PCNX3, DGKH, MARK2, RABGGTB, DENND5B, C6orf62, ARFGEF2, PTK2, MBD2, ZFP36, IGF2BP3, TUBB4B, UBXN7, TOP2B, RANGAP1, CDC7, SP1, SLC35H1, NBPF3, DAGLB, SERINC5, ZNF786, ELL, ZAP70, RBMS3, CDH17, LPIN2, MYO18A, ZNF217, MSI2, PGCKA1, ZC3H6, RAB40C, MAML1, COMTD1, TYSND1, SLC66A3, HECW2, EPC2, FCSK, PLSCR1, LRRK2, CSNK1G2, PTBP2, SAC3D1, PPHLN1, CGAS, TTBK2, RELB, NFKB2, MAP4K3, CACUL1, GALK1, TMEM178A, TMSB4X, SYT17, PDGFA, BTRC, GAB1, ARHGAP26, SEPTIN11, PPA2, EDC3, ITCH, INTS8, LFNG, GYPC, HNRNPL, IFT56, NIN, FHIP2B, LRRFIP2, STARD9, LRRC66, SLC36A4, DERL1, PAM16, GLO1, AKAP8L, ERCC1, ZNF432, TSG101, QSER1, PPM1F, FCRL5, MAP3K8, MEF2A, ATP10B, FTH1, ARL2BP, NUFIP2, SIK1, KCNQ5, MAP1LC3B2, PLEKHG4B, MORN1, RGS1, HAX1, DIO2, RAB21, TBL1X, KDM4B, HACL2, DNAH6, LARP4, SETD1A, RBM4B, TNFRSF10D, MSR1, VSTM4, BANP, FAM117A, IQGAP2, GPRC5A, C12orf75, KIF16B, ICAM1, JPT1, TMOD3, IL1RAP, HNRNPM, FBXL2, USP9X, PSMD12, ANGPTL2, BPNT1, FBXO46, ARHGAP12, STK40, DUSP14, GLIPR1L1, NPEPPS, PDE10A, LEO1, ZNF14, PLXNC1, JAK2, CASC3, PELI2, UBE2S, MAPK10, NCBP3, LEMD3, LETM1, INPP4A, ATP5MC2, EEPD1, OSGEP, HMGA2, NICN1, KDM6A, PPARD, DACT3, NLRP3, ZC3H12D, SKI, KCNJ1, PCIF1, ZNF57, CACNA2D4, HNRNPUL1, BLK, BICDL1, WDR82, MLLT3, CDC27, ZNF148, BPHL, FANCC, RGS2, LTBP4, CAV2, USP49, IFITM2, LYG2, IMPA2, NAGA, WDR73, VGLL4, ARF6, DLG4, GDI2, RAB14, PRKCE, NEIL2, G6PC3, INPP5A, DGKZ, UBAC1, GSS, MFSD2A, ZNF385D, TRIM41, TASOR, HNF4G, MGAT5, HACD2, PRPSAP2, WDR75, MON1B, ESYT2, CIRBP, RPL21, PIGN, ALOX5AP, CENPE, DBP, KCNS3, GRB10, ALDOA, LDLR, ZNF770, TYK2, KMT2B, SIRT1, DAAM1, SLAIN2, GABARAP, NFKBIE, TESPA1, ZDHHC2, CEP68, RCE1, SMAP2, GRAMD4, CYFIP2, PRUNE2, RHOF, UCKL1, DCTPP1, OR2T1, SFXN5, MLF2, CDC37, BTBD2, DAZAP2, UBE2N, PLSCR4, PAXIP1, KITLG, LUZP1, HOMER2, SPRY4, SDHAF3, AHCTF1, SLC12A6, GADD45B, BICD2, TMEM222, NCKIPSD, HS6ST1, ZNF318, RARG, QKI, FGF9, SMAD2, FSTL3, SLC2A3, CNKSR3, FBRS, ZFP36L2, RFX1, BBLN, SNRNP35, HNRNPH1, ZBED4, FAM81A, RASIP1, PRAG1, TRIR, SERF2, ZNF79, GLTPD2, CUX1, LMBR1L, BBC3, YIF1A, AP2B1, ZNF672, HES1, GATAD2B, YIF1B, LIG4, MYL6B, PHF21A, TRIM28, CERK, KLF10, DUSP10, ZNF395, TSC22D3, LINGO2, IP6K1, MAPK1, BCR, ACACA, SENP2, MEIG1, PTH2R, ZNF37A, TIMELESS, COL1A1, LCN6, MS4A6A, FOXN2, TP53INP2, PEX10, TEF, SYCE2, BANK1, XPO6, ERN1, PDHB, ABCB10, TM9SF4, TPP2, RBM45, CDKN2C, SNX4, ST6GALNAC6, KLHL21, KDM4A, NCAPH, PKIB, SYTL3, PPIH, MTDH, CATSPERG, TFRC, ACP3, NAP1L4, MRPL24, CTBP2, HGD, FRMD6, CRYM, SSC4D, MRPS5, DLGAP4, FDX1, ASAP2, GRM7, FBXL19, HSDL2, TPM4, PRPSAP1, MTUS2, RPLP0, SORD, RELA, RNPS1, CMAS, UXS1, CIAO3, MDK, ZNHIT6, ZNF7, RDH11, YARS2, POLR2J3, ANKRD36, MGAT4A, RPLP1, GNG11, RAB35, PAFAH1B1, ZDHHC9, ZNF771, ARL11, AKR1B1, MAP2K6, PACRGL, GCHFR, ZSWIM8, WASF3, DHX9, UNC45A, YPEL2, ESRRG, TC2N, TRIO, MAPK14, MTCH2, FPGS, DHX34, CAMK2G, ATOSB, SH3PXD2A, RASGRP2, BICRAL, PRMT6, PPFIA3, SQSTM1, PLEKHG2, ADGRB2, ZBP1, SLC27A1, HOXC4, H1-5, CBX6, MSANTD1, FRYL, TTC33, TOR4A, ZSCAN31, POLR2G, WHAMM, TMEM52, ZBTB34, LAMC1, RAB37, ZNF250, TP53BP2, TXNDC11, AP5M1, NTNG2, CAP1, TTC29, ARRDC1, GMCL1, STRADA, PITPNB, PPID, ERAP2, SGK1, USF3, UGCG, RASAL2, RTN4, WDR81, NFATC3, ZNF429, ARSG, UGT3A2, P4HA1, IFNGR2, IL1RN, EIF1, KIAA0319L, PGP, MATN1, CYRIA, POLDIP3, HAPSTR1, JAK3, BTG3, LSG1, YWHAZ, ZDHHC18, REEP4, FKBP2, POU2AF1, GATAD2A, NUMBL, ESPNL, GCH1, ANXA7, IQCJ-SCHIP1, IRF2BP1, FBXO38, DSE, CERCAM, CACNB3, COPZ2, ARHGAP18, BIN3, ZDHHC20, TLR9, LRRC37A3, LAMTOR4, ADAP1, ITGB7, PPRC1, DDX60L, CDKN1A, SPOCK3, RAD52, CDK19, DSN1, SRPRB, PLD6, BOLA3, CA5A, RIMS2, ACTB, ZBTB38, CTNNA2, SETD2, C4orf33, NOL4L, NGFR, CCDC9, DCLK2, HMGN1, CGN, RIPK2, SLC25A36, DNAJB12, FOSB, PIK3CD, EPB41, PRXL2C, KHSRP, STAM2, STK17B, SCAF4, NFKBID, ARHGAP5, SYNCRIP, TLE5, TP53I11, PABPC1, PECR, TBC1D20, RASSF4, ZNF93, SH2D3C, SLC3A2, POLR1E, SPPL3, PCYOX1, PSMC4, PURA, SH3TC2, ABCA10, MAP1B, FGF14, KLF16, SH3GL3, BCAS4, TRIM24, SUPT4H1, ATP2C1, DUSP1, FADS3, DUSP7, ZDHHC7, TARS3, DPP9, PAN3, PPP1CB, EWSR1, SPATA2L, RPS11, CAPNS1, SOS2, LURAP1L, HBEGF, FERMT3, ZBTB17, CDS2, PGD, LMF1, GPRC5C, GPR15LG, ANO10, POLD1, TIMM22, DNPEP, PLEKHA1, MTHFD2L, MELTF, SLFN11, ROGDI, RELT, CRACDL, CCDC190, ZC3H15, CLIP1, RNF144A, SSUH2, EBF2, MTO1, VNN2, RPUSD2, CEMIP, ITGB5, UBXN4, COQ8A, BLCAP, PER2, THAP7, MAP7D1, RTN3, ATRN, PRSS27, TBC1D24, AVPR1A, BTLA, NQO2, GALNS, PLOD2, ZFPM2, STC2, MAGEB3, USP43, LARGE2, RMND5B, REV1, ST6GAL2, B4GALNT3, CNNM3, RIIAD1, STXBP3, TPD52, REST, JAK1, TAF5, ZNF398, MECR, DGKA, TRPM2, ZNF124, PNO1, MYO5C, OSTN, GCAT, TICRR, RCBTB2, KLHL5, SCUBE1, COL9A2, SIK2, SCT, FOXO3, PIK3C3, ZBTB7B, LBH, CBX4, PWP2, MAT2B, MYB, PRRC2B, ZMYM2, TAOK1, DIAPH3, PTBP3, MAT2A, MGAT1, AHDC1, RTN4R, IFI35, NPTN, CHAC1, MCUB, OSBPL11, ADCY3, BLTP2, DENND2D, NKRF, AP1B1, CRABP2, N4BP3, TTLL9, ELMO2, GCNT2, TBC1D10A, FANCE, ARL13B, SET, ZBTB24, SPG11, CHN2, ERLIN1, CD69, SIMC1, PCNA, CPA3, BMI1, KAT5, SNX3, CAMKK2, SIAH2, PPM1K, CENPV, MOSPD3, ZNF414, SCRN2, CDKN2D, SCARB1, XRCC5, SLC4A8, RFX2, GPRIN3, ST8SIA1, FKBP5, APBB2, CEP20, PNKP, C5orf24, PLK3, GNS, PPM1D, MPHOSPH8, ZNF264, CDK4, LRRC34, PRPF40B, PA2G4, ITPKB, ATG12, TRIM38, FLYWCH1, CCT8, POLM, RNF166, GOLM1, ALDH16A1, ECI1, KLF15, ABI1, ZNF736, PHLPP1, ASB13, LAMB3, NAA40, TATDN3, FAM3A, UBA7, PLEKHS1, FAM184A, SERPINB8, FAM13A, CPOX, ZSCAN12, KDM3A, TNPO1, BPTF, PSMD14, MFSD1, VAMP1, POGZ, RUNX3, ENPP1, SAMD13, CHPT1, TMEM101, KRAS, ECHS1, ELOA, ZFAND2B, DGKD, ANKFN1, CD226, ZNF618, LCA5, UBR7, SPAG4, WIPI1, MEF2D, FCHSD2, FARP2, EFHD1, ZNF549, MROH6, SMC5, NDUFS5, CAPN15, GATM, VPREB1, ARID1B, FNTB, KLHDC4, KLF13, SMARCA4, RAB23, GARNL3, GRAMD1C, STAU2, H1-10, NECTIN3, KYNU, MED13L, ZNF574, DIP2A, UNC5B, TMEM182, PSD3, TRAF4, KHDC1, PCNX2, LBR, ARNT, NDUFS7, RSAD1, REXO1, DCLRE1C, PRDX4, FAM168A, TNFSF18, GCNT1, XPNPEP1, LRP5, SLC25A30, PTGES3, EFEMP2, RBM23, CPNE3, FNIP2, USP22, RNF217, HMGXB4, EVI5L, ACSS1, DOCK10, USP4, RPL36, CDC20B, PKNOX1, USP42, HIVEP2, PLAUR, ANKRD28, UNG, MPV17L2, EBAG9, RNF19B, CISD3, TRIM2, FCGRT, COPZ1, CD81, PLEKHH3, RBM39, MAN2A2, HEXIM1, CORIN, TMCC1, SIAH1, SKP1, ACP1, MCUR1, CD72, SH2B2, HIVEP1, EIF3M, SEMA3D, MICAL2, ZKSCAN5, DMC1, MORF4L1, SIN3A, POC1B, KANK2, KDM2A, STAC, SRRM1, PLA2G12A, ASPSCR1, CCDC150, NFATC2IP, DYRK1A, ELK3, USP48, H4C8, SLC25A45, KCTD5, EIF5A, WDR1, INO80B, RERE, FBRSL1, YWHAH, PRDM10, PIK3AP1, UBALD2, LMBR1, DUSP22, CFDP1, SERTAD2, TANK, DAG1, TRAF3IP3, ZNF827, TCF12, DNAJC10, PHYHIP, LSM4, ELOVL1, RGS12, PDCL3, CDK12, SFN, KCNK3, NR3C1, ZNF184, CDYL, INPP5K, KLF7, ANKRD10, CNNM2, HSP90AA1, HEATR5B, LSM6, TNK2, ITPKA, RBM19, BUB1, SAE1, CCDC38, GNA13, UBE4B, SMURF2, GGA1, AGTPBP1, DLST, TMEM144, CTU1, NEDD4L, ZNFX1, DNM1, ZC3H12C, ZBTB7C, PSPH, NCOA2, MFAP3L, CHD9, C11orf96, TBC1D14, SCN2A, CD248, SPIN1, ACAD9, CKMT2, NEGR1, MED1, SLC67A1, SHC2, CNIH1, RPS29, CTDSP2, EZH1, U2AF2, ARHGEF12, DEF8, PROS1, CCNI, FJX1, CLK3, RAB8A, STK38, KIF22, FBL, CDC6, C12orf42, PHF3, STIP1, PRLR, ECE1, ELAPOR2, CASTOR1, MOSMO, TAB1, DNPH1, RPS19BP1, GALNT1, GSPT1, SP100, DPYSL2, PPP1R15A, DTD1, PIDD1, CTTNBP2, MAP3K6, HSF2, CORO1C, SACM1L, NUCB2, MAGI2, TAF2, GPR155, PPP2R5C, IGSF8, HTT, MAX, TBKBP1, SLCO3A1, KLF6, ARHGAP24, DYNC1I1, SNRNP70, FBXL12, ZNF438, DHRS7, ARMH4, TRNAU1AP, CCNF, CANX, BRD3, ELP6, FGFRL1, FAM168B, KHDRBS2, ACOD1, NFIB, ALDH7A1, CPB1, TAB2, INTU, PCYT2, ACAP2, SNX11, LRRCC1, DNM2, MIDN, RBFOX2, RFC5, LYL1, COL16A1, PREX1, STEAP1, ZMIZ1, PNMA8B, YTHDF2, FYB1, SPRED2, GSK3A, NSMCE2, ADHFE1, FDXR, ZNF837, PALMD, CTLA4, TCF7, CD27, NRBP1, SNX8, MAN1B1, ATP11A, CLDN22, PAIP2, DESI2, MEN1, OLA1, GOLGA1, SIPA1, MED27, NR4A1, GATD3, EML2, ACVRL1, NOP56, TDRD7, NAT14, RRBP1, NCOA3, SLC9B1, RNF122, SLC2A1, SNX22, LSM7, LMO3, TRAPPC3, ZKSCAN2, METTL9, FBXL5, TMTC2, VEPH1, MVB12B, TMBIM6, MAP3K3, NCOA7, TRIOBP, CNOT6L, SLC25A29, GKAP1, KATNAL1, PAK2, SLC25A42, RNF38, DPT, CCR6, AK4, FAM120A, H4C4, TRIM37, STAT3, HIVEP3, MACF1, NOMO2, ID3, RASGEF1A, SLC44A5, FSD1L, PTOV1, CBR3, ZNF555, INAFM1, SH3BP4, B3GALNT2, COBLL1, ATF3, ZYX, STRBP, PDIK1L, ADAM22, RUSC1, ETNPPL, ARHGAP32, GSTP1, TMEM170B, MICAL1, UBR2, AASS, ABCB1, SP3, CCDC152, NFATC2, CCDC186, TESK1, CLCA2, DDX3X, RNF19A, IRF2BPL, SLCO4C1, SH2B3, E2F3, UQCR11, GLIPR1, RUNX1, ZNF846, GNA15, CHD3, CST9, DECR2, USP8, C19orf81, ADAM10, PARP16, PRRC2C, ZSWIM6, STK10, SFMBT1, YAP1, SLC17A9, PIGQ, CDK9, ADAM15, SPAG16, COX20, SEH1L, CABIN1, PRDX3, UNKL, PPP2R1A, TARBP1, SAMD1, ADAM8, SOCS1, QRICH1, ATG16L2, RLF, TLE4, RAB1A, PPP1R8, RPS24, GRHPR, CRTC3, E2F5, BCL2L1, MED16, UNC119, PRR5L, CACNA2D1, TAOK3, RAB30, MCM5, VEGFC, LAPTM5, CITED2, STIL, RUNX1T1, FAM53B, ARL6, GRK2, SNAI1, GCSAML, LASP1, MAPK3, BRD4, SLC25A12, TSLIG3C, MSMO1, TIMM44, SLC16A10, TMPRSS15, QSOX2, ALCAM, DIP2B, PPP6R1, OAF, FBXW7, NUDT12, PPP1R9B, MFSD6, WDR37, DDX39A, U2AF1, SNX30, KRI1, HEATR1, HECW1, P4HA2, CALCOCO2, ZNF608, CFAP299, PRMT2IP, MXD3, CDKN1B, ZFAT, ARHGAP45, IRF2BP2, PCNX1, P2RX1, RASAL3, EZH2, NFYB, XXYLT1, IL7R, ANO6, SAYSD1, SPINDOC, PDXDC1, CC2D1B, ACSL5, ACAP3, CDON, HNRNPC, FDPS, ROBO2, RNF220, FFAR1, RBBP7, H4C3, WSB2, BRI3, RAD9A, BCL11A, EP300, HGF, GADD45A, KAZALD1, FAM222A, SLC36A3, KCNMA1, CENPM, DNAAF2, OGA, NHP2, SAP130, RXFP1, CAND1, HNRNPF, PTPN1, ADAM11, TIMM13, ZCCHC8, PNKD, DNAJB6, TBX22, KMT2C, TSC22D1, KLHL12, GALNT3, NEURL3, TPH2, SEC31A, XAF1, PTPN9, MRTFA, FREM2, CTTNBP2NL
